Paper: PMC10341314
Gene lists read by software from the paper's tables and supplementary files (Rummagene). Names were converted to human gene symbols, whatever the organism studied; row order is not kept.

Column: cancers-15-03471.pdf-4-Unnamed_0
Genes (7): CUX1, DNMT3A, PHF6, RAD21, RUNX1, TET2, TP53
